Gene lists read by software from the paper's tables and supplementary files (Rummagene). Names were converted to human gene symbols, whatever the organism studied; row order is not kept.

Genes (7): ATG5, FOXO3, MAP1LC3A, ATG3, GAPDH, USP21, RBM47
Column: 41419_2022_4728_MOESM6_ESM.docx-0-Antibody
Caption: an enhanced chemiluminescence detection system. Information on the primary antibodies is available in Table **S4**  Supplementary Table 4

Paper: PMC8956740
